Source: Rummagene, which extracts columns of genes from supplementary tables. Genes are given as human symbols even where the study used another organism, and not in the table's order.

Genes (21): ANKRD2, CCR7, CD36, DHCR24, EPAS1, ETS1, GAB1, GPX7, GPX8, HSPB1, IL1R1, IL6, ITGB4, KCNA5, LPO, MSRB3, PAX2, PRKD1, PTPRK, SRXN1, VNN1
Column: Table2.xlsx-Sheet_1-; Table2.xlsx-Sheet_2-; Table4.xlsx-Sheet_1-FeatureName

Genes (13): ANKRD2, CCR7, CD36, EPAS1, ETS1, GPX7, GPX8, HSPB1, IL1R1, IL6, PAX2, PRKD1, SRXN1
Column: Table3.xlsx-Sheet_1-ID

Genes (653): ABCC2, ABL1, ACTB, ADA, ADAM9, ADIPOQ, ADNP2, ADORA1, ADPRS, AEN, AGER, AIF1, AIFM1, AKR1B1, AKR1C3, AKT1, ALAD, ALDH3A2, ALDH3B1, ALS2, AMPH, ANGPTL7, ANKRD2, ANXA1, APAF1, APC, APEX1, APOA4, APOD, APOE, APP, APTX, AQP1, AREG, ARG1, ARHGDIA, ARL6IP5, ARNT, ATF4, ATM, ATOX1, ATP13A2, ATP2A1, ATP2A2, ATP5F1B, ATP7A, ATR, ATRN, BAD, BAG5, BAG6, BAK1, BAX, BBC3, BCL2, BCL2A1, BCL2L1, BCL2L10, BCL2L11, BCL2L2, BCL3, BMAL1, BMP1, BMP4, BMP7, BNIP3, BOK, BRAF, BRCA1, BRCA2, BRSK2, CA3, CALU, CAPN2, CAPNS1, CAPRIN1, CASK, CASP12, CASP2, CASP3, CASP4, CASP9, CAT, CBX8, CCL19, CCL5, CCNA2, CCNK, CCNT1, CCR1, CCR7, CCS, CD24, CD36, CD38, CD47, CDC20, CDC25A, CDC25C, CDH11, CDH2, CDH3, CDIP1, CDK1, CDK10, CDK2, CDK9, CDKN1A, CDKN1C, CDKN2B, CDKN2D, CEBPB, CHAC1, CHD6, CHEK2, CHRNA4, CHUK, CIDEB, CLIC1, CLN8, CLU, COA8, COL1A1, COMT, CPE, CPEB2, CREB1, CRIP1, CRYAB, CRYGD, CSNK1G2, CTNNA1, CTNNB1, CTSD, CTSL, CTTN, CUL1, CUL2, CUL3, CUL4A, CUL5, CUX1, CYBA, CYBB, CYCS, CYGB, CYP1B1, CYP2E1, DAB2IP, DAPK1, DCTN2, DDIT3, DDIT4, DDR2, DDX3X, DDX5, DFFB, DGKK, DHCR24, DHFR, DHRS2, DIABLO, DNAJC10, DNM2, DNPH1, DPEP1, DST, DUOX1, DUOX2, DUSP1, DYNLL1, DYRK2, E2F1, E2F2, ECT2, EDA2R, EDN1, EEF2, EFNA4, EGLN1, EIF5A, ELK1, ENDOG, EP300, EPAS1, EPHA2, EPOR, EPX, ERBB2, ERBB4, ERCC1, ERCC2, ERCC3, ERCC5, ERCC6, ERCC8, ERN1, ERO1A, ERVW-1, ETFDH, ETS1, ETS2, ETV3, ETV5, EZH2, EZR, F2R, F3, FABP1, FAS, FASTK, FBLN5, FBXW7, FECH, FER, FGF8, FGFR1, FHIT, FKBP1B, FMO1, FN1, FNIP2, FOS, FOSL1, FOXO1, FOXO3, FUT8, FXN, G6PD, GAB1, GAK, GCH1, GCLC, GCLM, GJA3, GJB2, GLRX2, GNAO1, GNAS, GNB1, GNB2, GPR37, GPR37L1, GPX1, GPX2, GPX3, GPX4, GPX5, GPX6, GPX7, GPX8, GSK3B, GSR, GSS, GSTP1, GTF2B, GUCY1B1, HAO1, HBA1, HBA2, HBB, HBEGF, HDAC1, HDAC2, HDAC6, HEBP2, HGF, HGFAC, HIC1, HIF1A, HINT1, HIPK1, HIPK2, HLA-C, HMGA1, HMOX1, HNRNPD, HP, HRAS, HSPA13, HSPA1A, HSPA1B, HSPA2, HSPB1, HSPH1, HTRA2, HTT, HYAL1, HYAL2, HYOU1, ID1, IDH1, IER3, IFI16, IGF1R, IGFBP2, IKBKE, IL18, IL18BP, IL18RAP, IL1B, IL1R1, IL3, IL6, IL6ST, IL9, IMPACT, INS, IPCEF1, ITGA5, ITGA6, ITGA7, ITGAL, ITGB4, ITGB5, ITGB6, ITPR1, ITSN1, JAK2, JUN, JUND, KAT2B, KCNA5, KCNC2, KDM6B, KLF2, KLF4, KLF6, KPNA4, KRT1, LCAT, LDHA, LGALS12, LIAS, LONP1, LPO, LRRK2, LYN, MAEL, MAP2K5, MAP3K5, MAPK7, MAPT, MARCKSL1, MARK3, MB, MBL2, MCL1, MCM4, MDM2, MELK, MET, MGMT, MGST1, MICB, MLH1, MLLT11, MMP11, MMP14, MMP3, MOAP1, MPO, MPV17, MSH2, MSH6, MSRA, MSRB1, MSRB2, MSRB3, MT3, MTF1, MTR, MUTYH, MYBBP1A, MYBL2, MYC, MYLK, NAPRT, NBN, NDUFA12, NDUFA6, NDUFB4, NDUFS2, NDUFS8, NEFH, NEIL1, NET1, NF2, NFATC1, NFATC4, NFE2L1, NFE2L2, NFIX, NFKB1, NFRKB, NGFR, NME2, NME5, NME8, NOL3, NONO, NOS1, NOS3, NOX1, NOX4, NOX5, NQO1, NR2F6, NR4A2, NR4A3, NUDT1, NUDT2, NUPR1, OAT, OGG1, OLR1, OSER1, OXR1, OXSR1, P4HB, PAIP1, PARK7, PARP1, PAX2, PCGF2, PDCD10, PDGFD, PDGFRA, PDGFRB, PDIA2, PDK1, PDK2, PDLIM1, PDYN, PENK, PERP, PGAM1, PGAP2, PHB1, PHLDA3, PIK3R1, PIK3R2, PINK1, PKD2, PLA2G4A, PLA2R1, PLEKHA1, PLK3, PMAIP1, PML, PNKP, PNPT1, POLB, POLD1, PON2, PPARGC1A, PPARGC1B, PPIF, PPM1F, PPP1CA, PPP1R13B, PPP1R15A, PPP1R15B, PPP1R8, PPP2CB, PPP2R5C, PPP3CA, PPP5C, PRDX1, PRDX2, PRDX3, PRDX5, PRDX6, PRKAA1, PRKCD, PRKD1, PRKDC, PRKN, PRKRA, PRNP, PRODH, PSAP, PSEN1, PSIP1, PSMB5, PTGS1, PTGS2, PTK2B, PTPRK, PTPRN, PXDN, PXDNL, PXN, PYCARD, PYCR1, PYCR2, QSOX1, RACK1, RAD52, RARB, RB1, RBL2, RBM11, REL, RELA, RGN, RGS14, RHOB, RNH1, ROMO1, RPA1, RPL13A, RPS27L, RPS3, RRM2B, RRP8, RXRB, S100A1, S100A7, SART1, SCARA3, SCGB1A1, SCN2A, SDC1, SELENBP1, SELENOK, SELENON, SELENOP, SELENOS, SESN1, SESN2, SESN3, SETX, SF1, SFN, SFPQ, SGK2, SGPP1, SHC1, SHISA5, SIN3A, SIRT1, SIRT2, SIVA1, SLC11A2, SLC23A2, SLC25A24, SLC7A11, SLC7A5, SLC8A1, SMAD1, SNCA, SNW1, SOD1, SOD2, SOD3, SP2, SPHK1, SPINT2, SPRY2, SRC, SRF, SRXN1, STAR, STAT6, STAU1, STC2, STK11, STK24, STK25, STK26, STOX1, STX2, STX4, SYP, SZT2, TACR1, TADA3, TANK, TAT, TCEA1, TCF3, TERF1, TJP1, TMBIM6, TMEM109, TMEM161A, TNF, TNFAIP3, TNFRSF10B, TNFRSF1A, TNFRSF1B, TOPORS, TOR1A, TP53, TP53BP2, TP53INP1, TP63, TP73, TPM1, TPO, TPP1, TRAF2, TRAP1, TRIB3, TRPA1, TRPC6, TRPM2, TSC2, TSG101, TSPAN31, TUBA1B, TXN, TXN2, TXNDC2, TXNDC8, TXNIP, TXNL1, TXNRD1, TXNRD2, UBE2A, UBE2K, UBQLN1, UCN, UCP2, UCP3, USP28, VCAM1, VIM, VKORC1L1, VNN1, VRK2, WNT16, WRN, WWOX, XBP1, XIAP, XPA, YBX3, YWHAH, ZC3H12A, ZMAT1, ZMAT3, ZMAT4, ZNF277, ZNF346, ZNF385B, ZNF385C, ZNF385D, ZNF580, ZNF622, ZNF91, ZYX
Column: Table1.xlsx-Sheet1-oxidative_stress-gene

Genes (12): ANKRD2, CCR7, CD36, EPAS1, ETS1, GPX7, HSPB1, IL1R1, IL6, PAX2, PRKD1, SRXN1
Column: Table5.xlsx-Sheet_1-group

Paper: PMC12058660
